Gene lists read by software from the paper's tables and supplementary files (Rummagene). Names were converted to human gene symbols, whatever the organism studied; row order is not kept.

Genes (25): ABCB1, AKR1C3, AKR1C4, ALOX5, CYP19A1, CYP1A1, CYP27A1, CYP2C19, ESR1, FADS1, FFAR1, HSD11B1, NFKBIA, NR1H4, NR3C1, NR3C2, PGR, PLA2G1B, PPARA, PPARD, PPARG, PTGS1, PTGS2, RXRA, TRPV1
Column: main.nxml-Table_2-Gene

Genes (30): ABCB1, ABCC1, ACSL4, AKR1C3, AKR1C4, ALOX5, ANXA1, CACNA1C, CYP19A1, CYP1A1, CYP27A1, CYP2C19, ESR1, FADS1, FADS2, FFAR1, GC, HSD11B1, NFKBIA, NR1H4, NR3C1, NR3C2, PGR, PLA2G1B, PPARA, PPARD, PPARG, RXRA, SLC22A4, TRPV1
Column: mmc5.docx-0-Gene

Paper: PMC12809411
